Paper: PMC12189403
Gene lists read by software from the paper's tables and supplementary files (Rummagene). Names were converted to human gene symbols, whatever the organism studied; row order is not kept.

Column: NIHMS2072796-supplement-Supplement_2.pdf-9-Common_gene_name
Genes (24): ABCA1 CNNM2 SLC16A14 SLC16A6 SLC16A9 SLC18A1 SLC1A2 SLC20A1 SLC24A5 SLC25A10 SLC25A33 SLC26A11 SLC28A3 SLC30A2 SLC34A2 SLC36A1 SLC38A9 SLC39A13 SLC43A2 SLC4A10 SLC4A3 SLC6A5 SLC7A11 SLC9A3

Column: NIHMS2072796-supplement-Supplement_2.pdf-10-SLC29A1
Genes (14): ABCB1 ABCC4 ABCC5 SLC22A4 SLC25A4 SLC35A5 SLC35E3 SLC35F3 SLC44A2 SLC52A3 SLC5A11 SLC5A7 SLC5A9 SLCO4A1
